Source: Rummagene, which extracts columns of genes from supplementary tables. Genes are given as human symbols even where the study used another organism, and not in the table's order.

Genes (2482): A2M, A2ML1, AAK1, AARS1, ABAT, ABCB6, ABCE1, ABCF1, ABHD10, ABHD11, ABHD12, ABHD14B, ABHD16A, ABI1, ABI2, ABR, ACAA1, ACAA2, ACAD8, ACAD9, ACADM, ACADS, ACADSB, ACADVL, ACAN, ACAT1, ACAT2, ACBD3, ACBD7, ACHE, ACLY, ACO1, ACO2, ACOT13, ACOT7, ACOT9, ACOX1, ACP1, ACP2, ACP7, ACSBG1, ACSF3, ACSL3, ACSL4, ACSL6, ACTB, ACTBL2, ACTN1, ACTN2, ACTN4, ACTR1A, ACTR1B, ACTR2, ACTR3, ACTR3B, ACYP1, ACYP2, ADA2, ADAM22, ADAM23, ADAR, ADD1, ADD2, ADD3, ADGB, ADH5, ADIRF, ADISSP, ADK, ADSS2, AFDN, AFG3L2, AGA, AGAP3, AGFG1, AGK, AGL, AGPAT1, AGPAT5, AGPS, AGRN, AGT, AHCY, AHCYL1, AHCYL2, AHNAK, AHNAK2, AHSA1, AIFM1, AIMP1, AIMP2, AK1, AK2, AK3, AK4, AK5, AKAP12, AKR1A1, AKR1B1, AKR7A2, ALAD, ALCAM, ALDH16A1, ALDH1A1, ALDH1L1, ALDH2, ALDH3A1, ALDH3A2, ALDH4A1, ALDH5A1, ALDH6A1, ALDH7A1, ALDH9A1, ALDOA, ALDOC, ALKBH7, ALOX12B, ALOXE3, ALYREF, AMER2, AMER3, AMPD2, AMPH, ANK1, ANK2, ANK3, ANKLE2, ANKMY2, ANKRD63, ANLN, ANP32E, ANXA1, ANXA11, ANXA3, ANXA4, ANXA5, ANXA6, ANXA7, AP1B1, AP1G1, AP1M1, AP1M2, AP1S1, AP2A1, AP2A2, AP2B1, AP2M1, AP2S1, AP3B2, AP3D1, AP3M2, AP3S1, APBA1, APEH, APLP1, APMAP, APOA1, APOD, APOE, APOH, APOL2, APOO, APOOL, APP, APPL1, APRT, AQP1, AQP4, ARCN1, ARF4, ARF5, ARF6, ARFGAP2, ARFGEF1, ARFGEF2, ARFGEF3, ARG1, ARHGAP1, ARHGDIA, ARL1, ARL3, ARL6IP5, ARL8A, ARL8B, ARMC1, ARMC10, ARMCX2, ARPC1A, ARPC2, ARPC3, ARPC5, ARPC5L, ARPP19, ARPP21, ARR3, ARRB1, ARSA, ARSB, ASAH1, ASMTL, ASNS, ASPH, ASPRV1, ASRGL1, ATAD1, ATAT1, ATCAY, ATG3, ATG4B, ATIC, ATL1, ATL3, ATP13A2, ATP1A1, ATP1A2, ATP1A3, ATP1B1, ATP1B2, ATP2A2, ATP2B1, ATP2B2, ATP2B3, ATP2B4, ATP2C1, ATP5F1A, ATP5F1B, ATP5F1C, ATP5F1D, ATP5IF1, ATP5ME, ATP5MG, ATP5MK, ATP5PB, ATP5PD, ATP5PF, ATP5PO, ATP6AP1, ATP6AP2, ATP6V0A1, ATP6V0C, ATP6V0D1, ATP6V0D2, ATP6V1A, ATP6V1B2, ATP6V1C1, ATP6V1D, ATP6V1E1, ATP6V1F, ATP6V1G1, ATP6V1G2, ATP6V1H, ATP8A1, ATP8A2, ATP9A, ATPAF1, ATPAF2, ATXN10, ATXN2, ATXN2L, AUH, AZGP1, B2M, B3GAT3, B4GAT1, BAG3, BAIAP2, BANF1, BASP1, BAX, BBOX1, BCAN, BCAP31, BCAS1, BCAT1, BCKDHA, BCKDHB, BCKDK, BCL2L13, BCS1L, BDH1, BDH2, BET1, BIN1, BKGD, BLMH, BLVRA, BLVRB, BPNT1, BPNT2, BRK1, BSCL2, BSG, BSN, BTF3, BTF3L4, C19orf25, C1QBP, C1QC, C2CD2L, C3, C8orf82, CA1, CA2, CAB39, CAB39L, CACNA2D1, CACNA2D2, CACYBP, CADM1, CADM2, CADM3, CADM4, CADPS, CALB1, CALB2, CALML3, CALML5, CALR, CALU, CAMK1, CAMK1D, CAMK2A, CAMK2B, CAMK2D, CAMK2G, CAMK4, CAMLG, CAND1, CANX, CAP1, CAP2, CAPG, CAPN1, CAPN2, CAPN6, CAPNS1, CAPNS2, CAPRIN1, CAPRIN2, CAPZA1, CAPZA2, CAPZB, CARHSP1, CARNS1, CARS1, CASK, CASKIN1, CASP14, CAST, CAT, CBLN1, CBR1, CBR3, CBR4, CCAR2, CCDC124, CCDC127, CCDC181, CCDC22, CCDC6, CCDC88B, CCDC88C, CCDC92, CCDC93, CCNY, CCT2, CCT3, CCT4, CCT5, CCT6A, CCT6B, CCT7, CCT8, CD200, CD44, CD47, CD59, CD63, CD81, CD82, CD9, CDC37, CDC42, CDC42BPB, CDC42BPG, CDC42EP4, CDC50A, CDH2, CDIPT, CDK5, CDS2, CDSN, CELF2, CELF4, CEND1, CEPT1, CETN2, CFH, CFL1, CFL2, CHCHD3, CHCHD6, CHDH, CHGB, CHI3L1, CHID1, CHL1, CHMP2A, CHMP4B, CHMP5, CHMP6, CHP1, CIAPIN1, CIRBP, CISD1, CISD2, CKAP4, CKAP5, CKB, CKMT2, CLASP2, CLCN6, CLCN7, CLDN11, CLIC1, CLIC3, CLIC4, CLINT1, CLIP1, CLIP2, CLPB, CLPTM1, CLPTM1L, CLTA, CLTB, CLTC, CLTCL1, CLU, CLUH, CLYBL, CMAS, CMC1, CMPK1, CMTM5, CNBP, CNDP2, CNFN, CNIH4, CNN3, CNOT12, CNP, CNPY2, CNRIP1, CNTN1, CNTN2, CNTNAP1, CNTNAP2, COA3, COA6, COASY, COCH, COL18A1, COL4A2, COMT, COPA, COPB1, COPB2, COPE, COPG1, COPG2, COPS2, COPS4, COPS5, COPS7A, COPS8, COPZ1, COQ7, COQ8A, CORO1A, CORO1B, CORO1C, CORO2A, CORO2B, COTL1, COX4I1, COX5A, COX5B, COX6B1, COX6C, COX7A2, COX7A2L, COX8A, COXFA4, CPA4, CPE, CPLX1, CPLX2, CPM, CPNE1, CPNE3, CPNE5, CPNE6, CPPED1, CPQ, CPT1A, CPT2, CRABP1, CRABP2, CRAT, CRCT1, CREBRF, CREG1, CRELD1, CRIP2, CRK, CRKL, CRMP1, CRYAB, CRYL1, CRYM, CRYZ, CS, CSDE1, CSE1L, CSN2, CSNK1A1, CSRP1, CST3, CST6, CSTA, CSTB, CTBP1, CTIF, CTNNA1, CTNNA2, CTNNB1, CTNNBIP1, CTNND2, CTSA, CTSB, CTSD, CTSF, CTSL, CTSV, CTSZ, CTTN, CUL2, CUL3, CUL5, CUTA, CUX2, CYB5A, CYB5B, CYB5R1, CYB5R2, CYB5R3, CYC1, CYCS, CYFIP1, CYFIP2, CYP2S1, CYRIA, CYRIB, CZIB, D2HGDH, DAD1, DAP3, DARS1, DARS2, DAZAP1, DBI, DBN1, DBNL, DBT, DCD, DCLK1, DCLK2, DCTN2, DCTN3, DCTN4, DCXR, DDAH1, DDAH2, DDB1, DDC, DDOST, DDRGK1, DDX1, DDX17, DDX3X, DDX3Y, DDX5, DDX6, DECR1, DFFA, DGKD, DGLUCY, DHRS1, DHRS7, DHRS7B, DHX15, DHX30, DHX36, DHX9, DIABLO, DIP2B, DIRAS1, DIRAS2, DKK3, DLAT, DLD, DLG2, DLG3, DLG4, DLST, DMTN, DMXL2, DNAH1, DNAJA1, DNAJA2, DNAJA3, DNAJA4, DNAJB1, DNAJB11, DNAJB2, DNAJB4, DNAJC10, DNAJC5, DNAJC6, DNAJC7, DNASE2, DNM1, DNM1L, DNM2, DNM3, DNPH1, DPM1, DPM3, DPP10, DPP3, DPP6, DPP7, DPYSL2, DPYSL3, DPYSL4, DPYSL5, DRG1, DSC1, DSC2, DSC3, DSG1, DSG3, DSG4, DSP, DST, DSTN, DTD1, DTNA, DUSP14, DUSP3, DYNC1H1, DYNC1I1, DYNC1I2, DYNC1LI1, DYNC1LI2, DYNLL1, DYNLL2, DYSF, ECH1, ECHDC1, ECHS1, ECI2, ECM1, ECSIT, EDF1, EEA1, EEF1A2, EEF1B2, EEF1D, EEF1G, EEF2, EFHD2, EFTUD2, EHD1, EHD3, EIF2A, EIF2AK2, EIF2B3, EIF2S1, EIF2S2, EIF3A, EIF3B, EIF3D, EIF3E, EIF3F, EIF3G, EIF3H, EIF3I, EIF3J, EIF3K, EIF3L, EIF3M, EIF4A1, EIF4A2, EIF4A3, EIF4B, EIF4E, EIF4G1, EIF4G2, EIF4H, EIF5, EIF6, ELAPOR1, ELAPOR2, ELAVL1, ELAVL2, ELAVL4, ELOC, EMC1, EMC2, EMC3, EMC7, EMD, EML2, ENDOD1, ENDOU, ENO1, ENO2, ENOPH1, ENPP6, EPB41L1, EPB41L2, EPB41L3, EPDR1, EPHB3, EPHX1, EPM2AIP1, EPN1, EPPK1, EPRS1, EPS15L1, EPS8L1, ERGIC1, ERLEC1, ERMN, ERMP1, ERO1A, ERP29, ERP44, ESD, ESYT1, ESYT2, ETF1, ETFA, ETFB, ETFDH, ETHE1, EVPL, EWSR1, EXOC4, EXOC7, EXOG, EXTL2, EZR, FABP3, FABP4, FABP5, FABP7, FAF2, FAHD1, FAIM2, FAM120A, FAM162A, FAM174A, FAM241B, FAM3C, FARP1, FARSA, FARSB, FASN, FAU, FBXL16, FBXO2, FDPS, FDX1, FDXR, FECH, FERMT2, FERMT3, FES, FGA, FGB, FGD6, FGG, FH, FHL1, FHOD1, FIS1, FKBP15, FKBP1B, FKBP2, FKBP3, FKBP4, FKBP8, FLCN, FLNA, FLNB, FLOT1, FLOT2, FMR1, FN1, FN3K, FN3KRP, FSCN1, FSD1, FSD1L, FTH1, FTL, FUBP1, FUS, FUT9, FXR1, FXR2, FXYD1, FXYD6, FXYD7, G3BP1, G3BP2, G6PC3, G6PD, GAA, GABARAPL2, GABRA1, GAD1, GAD2, GALNS, GALNT2, GAMT, GANAB, GAP43, GAPDH, GATD3, GATM, GBA1, GBA2, GBE1, GBF1, GCAT, GCDH, GCLC, GCSH, GDA, GDAP1, GDI1, GDI2, GDPD1, GDPD3, GET1, GET3, GET4, GFAP, GFER, GFM1, GFPT1, GGCT, GGH, GHITM, GIT1, GJA1, GLA, GLB1, GLG1, GLIPR2, GLO1, GLOD4, GLRX, GLRX3, GLRX5, GLS, GLUL, GM2A, GMFB, GMPPB, GMPR, GNA13, GNAI1, GNAI2, GNAI3, GNAL, GNAO1, GNAS, GNAZ, GNB1, GNB2, GNB5, GNG12, GNG2, GNG3, GNG7, GNL1, GNPDA1, GNPDA2, GNPTG, GNS, GOLGA2, GOLGA4, GOLGB1, GOLM2, GOPC, GORASP2, GOT1, GOT2, GPAA1, GPC1, GPD1, GPD1L, GPD2, GPHN, GPI, GPM6A, GPM6B, GPNMB, GPR158, GPRC5B, GPS1, GPX1, GPX4, GRB2, GRHPR, GRIA2, GRIN1, GRIPAP1, GRM3, GRSF1, GSDMA, GSK3A, GSK3B, GSN, GSR, GSS, GSTK1, GSTM1, GSTM2, GSTM3, GSTM4, GSTO1, GSTP1, GSTT1, GUCY1B1, GUK1, GYG1, H1-0, H1-5, H2AC18, H3-3B, H3-7, H4C1, HABP4, HACD3, HACL2, HADH, HADHA, HADHB, HAGH, HAL, HAPLN2, HAPLN4, HARS1, HARS2, HBA1, HBA2, HBB, HBD, HBG1, HBG2, HDHD2, HDHD3, HDLBP, HEBP1, HEBP2, HECTD4, HEPACAM, HEXA, HEXB, HGS, HIBADH, HIBCH, HINT1, HINT2, HINT3, HIP1R, HK1, HLA-A, HLA-B, HM13, HMGCS1, HMOX1, HMOX2, HNMT, HNRNPA0, HNRNPA2B1, HNRNPA3, HNRNPAB, HNRNPC, HNRNPD, HNRNPDL, HNRNPF, HNRNPH1, HNRNPH2, HNRNPH3, HNRNPK, HNRNPL, HNRNPM, HNRNPR, HNRNPU, HOOK3, HP, HP1BP3, HPCA, HPCAL1, HPCAL4, HPRT1, HPX, HRAS, HSBP1, HSD17B10, HSD17B12, HSD17B4, HSD17B8, HSDL1, HSDL2, HSP90AA1, HSP90AB1, HSP90B1, HSPA12A, HSPA12B, HSPA13, HSPA2, HSPA4, HSPA4L, HSPA5, HSPA8, HSPA9, HSPB1, HSPB6, HSPD1, HSPE1, HSPG2, HSPH1, HUWE1, HYOU1, IARS1, IARS2, IDE, IDH1, IDH2, IDH3A, IDH3B, IDH3G, IDS, IER3IP1, IFI16, IGBP1, IGFBP5, IGSF1, IGSF8, IL18, IL1RN, IL36G, IL36RN, ILF2, ILF3, IMMT, IMPA1, IMPA2, IMPDH2, INA, INF2, INPP1, INPP4A, INPP5A, IPO5, IPO7, IQGAP1, IQSEC1, ISCA1, ISCU, ISOC1, ISOC2, ITFG1, ITGB1, ITIH2, ITSN1, IVD, IVL, JAM2, JUP, KANK4, KARS1, KATNAL2, KBTBD11, KCNA2, KCNAB2, KCNQ1, KCTD12, KDELR1, KGD4, KHDRBS1, KHSRP, KIAA0513, KIAA1328, KIF13B, KIF1A, KIF21A, KIF2A, KIF3A, KIF5A, KIF5B, KIF5C, KLC1, KLC2, KLK10, KLK13, KLK14, KLK5, KLK7, KLK9, KPLCE, KPNA4, KPNB1, KPRP, KRT6B, KRTAP11-1, KRTAP13-1, KRTAP13-2, KRTAP13-4, KRTAP3-3, KRTAP6-1, KRTAP7-1, KTN1, KYAT3, L1CAM, LAMB2, LAMC1, LAMP1, LAMP2, LAMP5, LAMTOR1, LAMTOR2, LAMTOR3, LAMTOR4, LAMTOR5, LANCL1, LANCL2, LAP3, LARP1, LARP4, LARS1, LASP1, LCE3D, LCP1, LDHA, LDHB, LDHD, LETM1, LGALS1, LGALS3, LGALS3BP, LGALS7, LGALSL, LGI1, LHPP, LLGL1, LMAN1, LMAN2, LMBRD1, LMNA, LMNB1, LMNB2, LMO7, LNPEP, LONP1, LPCAT4, LPGAT1, LRP1, LRPAP1, LRPPRC, LRRC15, LRRC47, LRRC59, LSAMP, LSM2, LSM8, LSS, LTA4H, LTF, LUC7L2, LY6D, LY6H, LYNX1, LYPD3, LYPD5, LYPLA1, LYRM4, LYZ, M6PR, MACF1, MACROD1, MACROH2A1, MADD, MAG, MAL2, MAN2A2, MAOA, MAOB, MAP1A, MAP1B, MAP1LC3A, MAP2, MAP2K1, MAP2K2, MAP2K4, MAP4, MAP6, MAP6D1, MAP7D1, MAPK1, MAPK15, MAPK3, MAPK8IP3, MAPRE1, MAPRE2, MAPRE3, MAPT, MARCKS, MARCKSL1, MAT2A, MAT2B, MATR3, MBLAC2, MBOAT7, MBP, MCAM, MCAT, MCCC1, MCCC2, MCTS1, MCU, MDH1, MDH2, ME1, ME2, ME3, MEAK7, MECP2, MEST, MFF, MFN2, MGP, MGST1, MGST2, MGST3, MIA3, MIF, MIOS, MKKS, MLC1, MLEC, MLF2, MLLT11, MLYCD, MMAB, MMGT1, MMUT, MOAP1, MOBP, MOG, MOGS, MPC2, MPP2, MPST, MRAS, MRPL1, MRPL12, MRPL13, MRPL21, MRPL22, MRPL23, MRPL28, MRPL38, MRPL39, MRPL4, MRPL46, MRPS21, MRPS23, MRPS25, MRPS26, MRPS27, MRPS7, MRPS9, MSI2, MSN, MT-ATP6, MT-ATP8, MT-CO1, MT-CO2, MT-CO3, MT-ND1, MT-ND3, MT-ND4, MT-ND5, MT-ND6, MTAP, MTCH1, MTCH2, MTCL3, MTDH, MTHFD1, MTPN, MTRES1, MTX2, MVP, MX1, MXRA7, MYADM, MYDGF, MYEF2, MYH10, MYH14, MYH9, MYL6, MYLK, MYO18A, MYO18B, MYO1D, MYO5A, MYO6, MYOF, MYRIP, NAA15, NAAA, NACA, NACAD, NADK2, NAE1, NAGA, NAGK, NAMPT, NANS, NAP1L1, NAP1L4, NAP1L5, NAPA, NAPB, NAPG, NARS1, NAXD, NAXE, NBAS, NBEA, NCAM1, NCAM2, NCAN, NCCRP1, NCDN, NCEH1, NCKAP1, NCLN, NCOA7, NCS1, NCSTN, NDRG1, NDRG2, NDRG3, NDRG4, NDUFA10, NDUFA11, NDUFA12, NDUFA13, NDUFA2, NDUFA3, NDUFA5, NDUFA6, NDUFA7, NDUFA8, NDUFA9, NDUFAB1, NDUFAF3, NDUFAF4, NDUFAF7, NDUFB1, NDUFB10, NDUFB11, NDUFB3, NDUFB4, NDUFB5, NDUFB6, NDUFB7, NDUFB8, NDUFB9, NDUFS1, NDUFS2, NDUFS3, NDUFS4, NDUFS5, NDUFS6, NDUFS7, NDUFS8, NDUFV1, NDUFV2, NDUFV3, NEBL, NECAB2, NECAP1, NEFH, NEFL, NEFM, NEGR1, NEMF, NEU2, NFASC, NFS1, NHERF1, NIBAN2, NID2, NIF3L1, NINJ2, NIPSNAP1, NIPSNAP2, NIPSNAP3A, NIPSNAP3B, NIT1, NIT2, NLRX1, NME1, NMT1, NNT, NOMO1, NONO, NOP56, NOP58, NOVA1, NOVA2, NPC2, NPEPPS, NPM1, NPM2, NQO2, NRAS, NRBP1, NRCAM, NRGN, NRXN3, NSF, NSFL1C, NSUN2, NT5C2, NT5C3A, NTM, NTPCR, NUBPL, NUCB1, NUCLEOLIN, NUDCD3, NUDT16, NUDT21, NUDT3, NUDT5, NUFIP2, NUTF2, NXF1, OASL, OAT, OCIAD1, OCIAD2, OCRL, OGDH, OGDHL, OGT, OLA1, OMG, OPA1, OPALIN, OPCML, OPTN, OR6T1, OSTC, OSTM1, OTUB1, OXCT1, OXR1, P4HB, PA2G4, PABPC1, PABPC4, PACS1, PACSIN1, PADI2, PAFAH1B1, PAFAH1B2, PAFAH1B3, PAICS, PAK1, PAK2, PAK3, PALM, PALM2AKAP2, PAM, PARK7, PARP1, PAXX, PBXIP1, PC, PCBD1, PCBP1, PCBP2, PCBP3, PCCA, PCCB, PCDH1, PCMT1, PCP4, PCP4L1, PCSK1N, PCSK2, PCYOX1, PCYOX1L, PCYT2, PDAP1, PDCD10, PDCD5, PDCD6, PDCD6IP, PDE10A, PDE1B, PDE2A, PDHA1, PDHB, PDHX, PDIA3, PDIA4, PDIA6, PDK2, PDK3, PDLIM1, PDLIM2, PDXK, PDXP, PDYN, PDZD11, PEA15, PEBP1, PEF1, PEG10, PENK, PEPD, PFDN1, PFDN2, PFDN4, PFDN5, PFKL, PFKM, PFKP, PFN1, PFN2, PGAM1, PGAM2, PGD, PGK1, PGLS, PGM1, PGM2, PGM2L1, PGRMC1, PGRMC2, PHACTR1, PHB1, PHB2, PHGDH, PHKA1, PHPT1, PHYHIP, PHYHIPL, PI3, PI4K2A, PICALM, PIGK, PIGS, PIN1, PIP, PIP4K2A, PIP4K2B, PIP4P1, PIP4P2, PIP5K1C, PIR, PITHD1, PITPNA, PITPNB, PITRM1, PJA2, PKM, PKP1, PKP3, PLA2G4B, PLA2G4E, PLBD2, PLCB1, PLCD1, PLCD3, PLCE1, PLCL1, PLD3, PLEC, PLEKHB1, PLG, PLIN3, PLLP, PLP1, PLP2, PLPBP, PLPP3, PLS3, PLXNA4, PMEL, PMP2, PMPCB, PMVK, PNMA8A, PNP, PNPLA6, PNPO, PNPT1, POF1B, POLDIP2, PON2, POR, PPA1, PPIA, PPIB, PPIF, PPIL1, PPL, PPM1A, PPM1E, PPME1, PPP1CA, PPP1CB, PPP1CC, PPP1R13L, PPP1R14A, PPP1R1B, PPP1R7, PPP2R1A, PPP2R2A, PPP2R5B, PPP2R5D, PPP3CA, PPP3CB, PPP3R1, PPP5C, PPT1, PPTC7, PRAF2, PRCP, PRDX1, PRDX2, PRDX3, PRDX4, PRDX5, PRDX6, PREB, PREP, PREPL, PRKACB, PRKACG, PRKAR1A, PRKAR2A, PRKAR2B, PRKCA, PRKCB, PRKCD, PRKCG, PRKCSH, PRKDC, PRKRA, PRMT5, PRNP, PRODH, PRPF19, PRPF8, PRPSAP1, PRPSAP2, PRR4, PRRT2, PRXL2A, PSAP, PSAPL1, PSAT1, PSIP1, PSMA1, PSMA2, PSMA3, PSMA4, PSMA5, PSMA6, PSMB1, PSMB2, PSMB3, PSMB4, PSMB5, PSMB6, PSMC1, PSMC2, PSMC3, PSMC4, PSMC5, PSMC6, PSMD1, PSMD10, PSMD11, PSMD12, PSMD13, PSMD14, PSMD2, PSMD3, PSMD4, PSMD5, PSMD6, PSMD7, PSMD8, PSMD9, PSME1, PSME2, PSME3, PSPC1, PTBP1, PTBP2, PTCD3, PTDSS1, PTGDS, PTGES2, PTGES3, PTGR1, PTGR3, PTPN11, PTPN23, PTPN5, PTPRN, PTPRZ1, PTRHD1, PUF60, PURA, PURG, PVALB, PYCR2, PYGB, PYGL, PYGM, QDPR, QKI, QNG1, QSOX1, R3HDM1, RAB10, RAB11FIP5, RAB12, RAB14, RAB17, RAB18, RAB1A, RAB21, RAB25, RAB2A, RAB2B, RAB31, RAB35, RAB39A, RAB39B, RAB3A, RAB3B, RAB3C, RAB3D, RAB3GAP1, RAB3GAP2, RAB4B, RAB5A, RAB5B, RAB5C, RAB6A, RAB6B, RAB6C, RAB7A, RAB8A, RAB8B, RABEP1, RAC3, RACK1, RAD23B, RAI14, RALY, RAN, RANBP1, RANGAP1, RAP1A, RAP1B, RAP1GAP, RAP1GDS1, RAP2B, RAPGEF2, RARS1, RBM3, RBM39, RBM8A, RBP1, RCAN2, RCN1, RCN2, RCOR1, RDH11, RDX, REEP1, REEP2, REEP5, RELCH, RER1, RETREG2, RFX1, RFX2, RGN, RGS14, RGS7, RHEB, RHOB, RHOG, RHOT1, RIDA, RIMS1, RMDN1, RMDN3, RNASE1, RNASE7, RNASET2, RNF13, RNF170, RNF40, RNH1, RNMT, RO60, ROCK2, ROGDI, ROMO1, RPA1, RPH3A, RPL10, RPL10A, RPL11, RPL12, RPL13, RPL14, RPL15, RPL18, RPL18A, RPL19, RPL21, RPL22, RPL23, RPL23A, RPL24, RPL27, RPL27A, RPL28, RPL29, RPL3, RPL30, RPL31, RPL32, RPL34, RPL35, RPL35A, RPL36, RPL38, RPL4, RPL5, RPL6, RPL7, RPL7A, RPL8, RPL9, RPLP1, RPLP2, RPN1, RPN2, RPS10, RPS11, RPS12, RPS13, RPS14, RPS15, RPS15A, RPS16, RPS17, RPS18, RPS19, RPS2, RPS20, RPS21, RPS23, RPS24, RPS25, RPS28, RPS3, RPS3A, RPS4X, RPS4Y1, RPS5, RPS6, RPS6KA2, RPS7, RPS8, RPS9, RPSA, RRBP1, RSU1, RTCA, RTCB, RTN1, RTN3, RTN4, RTRAF, RTTN, RUFY3, RUNDC3A, RUSF1, RUVBL1, RUVBL2, S100A1, S100A10, S100A11, S100A13, S100A14, S100A16, S100A2, S100A4, S100A6, S100A7, S100A7A, S100A8, S100A9, S100B, S100P, S1PR1, SACK1B, SACK1F, SACK1H, SACM1L, SAE1, SAMM50, SARS2, SBDS, SBF1, SBSN, SCAF11, SCAMP1, SCAMP3, SCAMP5, SCARB2, SCCPDH, SCD5, SCEL, SCFD1, SCG2, SCN1B, SCN2A, SCN2B, SCN4B, SCO1, SCOC, SCP2, SCPEP1, SCRN1, SDCBP, SDHA, SDHB, SDR16C5, SDR39U1, SDR9C7, SEC13, SEC14L2, SEC22B, SEC23A, SEC23B, SEC24C, SEC31A, SEC61B, SEC63, SEL1L, SELENBP1, SEPTIN11, SEPTIN2, SEPTIN3, SEPTIN4, SEPTIN5, SEPTIN6, SEPTIN7, SEPTIN9, SERBP1, SERINC1, SERPINA1, SERPINA12, SERPINA3, SERPINB1, SERPINB12, SERPINB13, SERPINB3, SERPINB4, SERPINB5, SERPINB6, SERPINB7, SERPINB8, SERPINC1, SERPINE2, SEZ6L2, SF3A3, SF3B3, SFN, SFPQ, SFXN1, SFXN3, SFXN5, SGIP1, SGSH, SGSM1, SGTA, SGTB, SH3BGRL, SH3BGRL2, SH3BGRL3, SH3GL2, SH3GLB2, SHMT2, SHTN1, SIAE, SIRT2, SIRT3, SKIC3, SKP1, SLC12A2, SLC12A5, SLC13A5, SLC14A1, SLC17A5, SLC18A2, SLC1A2, SLC1A3, SLC1A4, SLC20A2, SLC24A2, SLC25A1, SLC25A11, SLC25A12, SLC25A13, SLC25A22, SLC25A23, SLC25A25, SLC25A3, SLC25A4, SLC25A46, SLC25A5, SLC25A6, SLC27A4, SLC2A1, SLC2A13, SLC2A6, SLC30A1, SLC30A9, SLC32A1, SLC35F6, SLC3A2, SLC44A1, SLC44A2, SLC4A1, SLC4A4, SLC6A1, SLC6A11, SLC6A15, SLC6A17, SLC6A3, SLC6A9, SLC8A1, SLC8A2, SLC9A1, SLIRP, SMIM20, SMPD2, SMPD3, SNAP23, SNAP25, SNAP91, SNCA, SNCB, SNCG, SND1, SNRPA, SNRPD1, SNRPD2, SNRPD3, SNRPE, SNTA1, SNU13, SNX1, SNX10, SNX2, SNX27, SNX3, SNX5, SNX6, SOD1, SOD2, SORBS1, SORD, SORL1, SORT1, SPAG9, SPARC, SPART, SPATS2L, SPCS2, SPCS3, SPG7, SPIN4, SPINK5, SPR, SPRR1A, SPRR1B, SPRR2A, SPRR2B, SPRR2D, SPRR2G, SPTAN1, SPTB, SPTBN1, SPTBN2, SPTBN4, SPTLC1, SQOR, SQSTM1, SRGAP3, SRI, SRM, SRP14, SRP54, SRP68, SRP72, SRPK2, SRPRA, SRPRB, SRSF1, SRSF3, SRSF7, SSB, SSBP1, SSR1, SSR3, SSR4, SSRP1, STAM, STARD3NL, STAT1, STAT3, STATH, STAU1, STAU2, STIP1, STK32C, STK39, STMN1, STMN2, STMN3, STOM, STOML2, STRAP, STRN, STT3A, STT3B, STUB1, STX12, STX1A, STX1B, STX7, STX8, STXBP1, STXBP2, STXBP5, SUB1, SUCLA2, SUCLG1, SUCLG2, SUGP2, SUGT1, SULT2B1, SULT4A1, SURF4, SV2A, SVIP, SYN1, SYN2, SYN3, SYNCRIP, SYNGR1, SYNGR2, SYNGR3, SYNJ1, SYNPR, SYP, SYPL1, SYT1, SYT12, SYT2, SYT5, SYT7, TAC3, TACO1, TAGLN, TAGLN2, TAGLN3, TALDO1, TARS1, TARS3, TAX1BP3, TBC1D10B, TBC1D24, TBCA, TBCB, TBCD, TCAF1, TCP1, TECR, TERF2IP, TESC, TF, TFAM, TFG, TGM1, TGM3, TGM5, TGOLN2, TH, THY1, TIMCC, TIMM10, TIMM13, TIMM44, TIMM50, TIMM8A, TIMM9, TIMP3, TINAGL1, TIPRL, TJP1, TJP2, TK2, TKT, TLN1, TLN2, TM7SF2, TM9SF2, TM9SF3, TM9SF4, TMCO1, TMED10, TMED2, TMED4, TMED8, TMED9, TMEM109, TMEM11, TMEM147, TMEM14C, TMEM163, TMEM205, TMEM230, TMEM33, TMEM35A, TMEM43, TMEM65, TMEM9, TMLHE, TMOD2, TMSB4X, TMT1A, TMX1, TMX3, TMX4, TNC, TNPO1, TNPO2, TNR, TOGARAM1, TOLLIP, TOM1, TOM1L2, TOMM22, TOMM40, TOMM6, TOMM70, TP53BP1, TPBG, TPD52, TPD52L1, TPD52L2, TPGS1, TPI1, TPM1, TPM3, TPM4, TPP1, TPP2, TPPP, TPPP3, TPRG1L, TPT1, TRA2A, TRA2B, TRAP1, TRAPPC3, TREX2, TRIM2, TRIM23, TRIM28, TRIM29, TRIM3, TRMT10C, TSC22D1, TSFM, TSLIG3A, TSLIG3B, TSN, TSPAN13, TSPAN3, TSPAN7, TST, TTC1, TTC12, TTC21B, TTLL8, TTN, TTR, TTYH1, TUBA1A, TUBA1B, TUBA1C, TUBA4A, TUBA8, TUBAL3, TUBB, TUBB2B, TUBB3, TUBB4A, TUBB4B, TUBB6, TUBGCP3, TUFM, TUFT1, TWF1, TWF2, TXN, TXN2, TXNDC17, TXNDC5, TXNL1, TXNRD1, TYMP, TYW1B, U2AF2, UBA1, UBA5, UBAP2L, UBE2K, UBE2L3, UBE2M, UBE2O, UBE4A, UBQLN1, UBQLN2, UBXN4, UBXN6, UCHL1, UCHL3, UCHL5, UFD1, UFM1, UGGT1, UGP2, UNC45A, UPF1, UQCC1, UQCC2, UQCR10, UQCRB, UQCRC1, UQCRC2, UQCRH, UQCRQ, USO1, USP10, USP14, USP5, USP7, USP9X, UTS2, VAC14, VAMP1, VAMP4, VAMP7, VAPA, VAPB, VARS1, VAT1, VAT1L, VCAN, VCL, VCP, VDAC1, VDAC2, VDAC3, VGF, VIM, VMA21, VPS13D, VPS16, VPS26A, VPS26B, VPS26C, VPS28, VPS29, VPS35, VPS45, VPS51, VPS53, VRK2, VSNL1, VTA1, VTI1B, VTN, VWA5A, WARS1, WASF1, WASF2, WASF3, WASHC4, WASHC5, WBP2, WDR1, WDR13, WDR37, WDR44, WDR47, WDR7, WFDC5, WFS1, XPNPEP1, XPO1, XPO7, XRCC5, XRCC6, YARS1, YIF1B, YKT6, YOD1, YTHDF2, YWHAB, YWHAE, YWHAG, YWHAH, YWHAQ, YWHAZ, ZBTB38, ZC3H15, ZFPL1, ZNF185, ZNF326
Column: ADBI-9-e00358-s006.xlsx-iBAQ_results-Unnamed_14

Genes (83): ABHD10, ANK3, AP2A2, AP2B1, AP3B2, AP3D1, ATP5F1D, ATP5PF, ATP6V1A, ATP6V1B2, ATP6V1D, ATP6V1E1, ATP6V1F, BASP1, BCAN, CASK, CASKIN1, CCT2, CCT4, CCT5, CCT6A, CCT8, CLTB, CLTC, CORO1A, CPLX2, CRAT, CRMP1, CRYM, CYCS, DCTN2, DMXL2, DNAJC5, DNM1L, DPYSL4, DYNC1I1, GAP43, GPD2, IDH3G, IGSF8, KARS1, KIF5C, LANCL2, LASP1, LRRC47, MAP1A, MAP6, MAPT, NAP1L4, NCAM1, NCAN, NDRG4, NDUFA12, NDUFA8, NDUFA9, NDUFS4, NEGR1, PAFAH1B1, PPP1CB, PPP2R1A, PRKACB, PSMA2, PSMD3, PTPRN, PTPRZ1, RAB18, RTN1, RTN4, SCG2, SLC1A2, STIP1, SV2A, SYN1, SYNGR1, SYNJ1, TAGLN3, THY1, TPPP, TUBB3, VAPB, VGF, YWHAB, YWHAH
Column: ADBI-9-e00358-s004.xlsx-SN_higher_in_young-Unnamed_3

Genes (56): ACYP2, AK3, AKR7A2, ALDH1L1, ALDH2, ALDH6A1, ANXA11, ANXA7, APOD, ASAH1, C3, CAPN1, CD44, CKAP5, COTL1, CTSD, DCXR, DSC1, DSG1, ESD, FGB, FGG, GFAP, HADHA, HADHB, HEPACAM, HIBADH, HNRNPU, HP, IVD, KBTBD11, MAPRE1, MARCKS, MSN, NCSTN, NEFL, NEFM, NHERF1, PC, PPT1, PRDX1, PRDX6, PSAT1, PYGM, RBP1, RDX, RIDA, S100B, SEC14L2, SELENBP1, SERPINA1, SERPINB1, SRI, TMT1A, TPP1, VIM
Column: ADBI-9-e00358-s004.xlsx-SN_higher_in_old-Unnamed_3

Genes (22): DCD, DDB1, ETF1, FAU, HNRNPH2, HNRNPK, HNRNPR, HSPA8, LMNB2, M6PR, NAPA, NDUFS6, PABPC1, PSMC3, RAB1A, RPLP2, RPS17, RPS2, RPS21, RPS28, SSR4, VGF
Column: ADBI-9-e00358-s004.xlsx-NMG_higher_in_young-Unnamed_3

Genes (89): A2M, ACAD9, ACADVL, ACOT9, ADD1, ADD3, AK4, AKR7A2, ALAD, ALDH1L1, ALDH2, ALDH6A1, ALDH7A1, ANXA5, ASAH1, ATP1A2, ATP1B2, ATP2B1, ATP5F1C, ATP6V0A1, BLVRB, CAND1, CD9, CLU, CRYAB, CS, CSRP1, CTSD, DCXR, DIABLO, DLAT, ECHS1, ERMN, FKBP2, FTH1, GAPDH, GFAP, GLS, GNAI2, GSTK1, HADHA, HDHD2, HEPACAM, IDH3A, KIF3A, LGALS3BP, LONP1, LRPPRC, MAOA, MAOB, MARCKS, NDUFA5, NTM, OAT, OGDH, OGDHL, PADI2, PARK7, PDHB, PKM, PLBD2, PPT1, PRCP, PRKACB, PRXL2A, PSAT1, PTGDS, PYGB, RAB8B, RPL18A, S100A1, SCRN1, SELENBP1, SEPTIN2, SEPTIN7, SOD1, SSBP1, STOML2, SUCLA2, TKT, TMEM14C, TMT1A, UBA1, UQCRC2, VDAC1, VDAC2, VPS35, YWHAE, YWHAQ
Column: ADBI-9-e00358-s004.xlsx-NMG_higher_in_old-Unnamed_3

Genes (41): AAK1, ACTR2, ACTR3, AGFG1, AMPH, AP2A1, AP2A2, BIN1, CFL1, CFL2, CORO1A, CORO1B, CORO1C, CORO2A, CORO2B, CTTN, DNM1, DNM1L, DNM2, EPN1, EPS15L1, EPS8L1, HIP1R, ITSN1, MYO6, OCRL, PACSIN1, PFN1, PFN2, PICALM, PIP, PIP4K2A, PIP4K2B, PIP5K1C, SGIP1, SH3GL2, SH3GLB2, STIP1, WASF1, WASF2, WASF3
Column: ADBI-9-e00358-s003.xlsx-Tabelle1-Unnamed_1

Genes (62): ABHD11, ACADM, ACADS, ACO2, AFG3L2, AIFM1, APOOL, AUH, BCKDHA, BCKDHB, COX5A, CPT2, CS, CYC1, DBT, DLAT, DLD, DLST, ECHS1, ETFA, ETFDH, FH, GFM1, HADHA, IARS2, IDH3A, IDH3B, ISCA1, LETM1, LONP1, LRPPRC, MDH2, MPC2, MRPL12, MRPS27, NDUFB8, NDUFS1, NDUFS2, NDUFS7, NDUFS8, NDUFV1, NDUFV2, OGDH, OPA1, PDHA1, PDHB, PDHX, PMPCB, SAMM50, SDHA, SDHB, SLC25A3, SLC25A4, SUCLA2, SUCLG1, TIMM10, TIMM9, UQCR10, UQCRC1, UQCRC2, UQCRH, UQCRQ
Column: ADBI-9-e00358-s009.xlsx-Overlap_comparison-Unnamed_6

Genes (29): ACO2, AFG3L2, APOOL, AUH, BCKDHA, CYC1, DLAT, DLD, ECHS1, GFM1, IARS2, IDH3A, IDH3B, ISCA1, LONP1, LRPPRC, MPC2, MRPS27, NDUFS2, NDUFS8, PDHA1, PDHB, PDHX, SDHA, SLC25A4, SUCLA2, SUCLG1, UQCRC2, UQCRQ
Column: ADBI-9-e00358-s009.xlsx-Overlapping_proteins-Unnamed_6

Genes (17): RPS13, RPS15, RPS16, RPS17, RPS18, RPS19, RPS20, RPS21, RPS23, RPS24, RPS25, RPS26, RPS27, RPS27A, RPS28, RPS3A, RPS5
Column: ADBI-9-e00358-s002.xlsx-Tabelle1-Unnamed_6

Paper: PMC12712771 (part 4 of 4)
